Paper: PMC12132226 (part 4 of 10)
Gene lists read by software from the paper's tables and supplementary files (Rummagene). Names were converted to human gene symbols, whatever the organism studied; row order is not kept.

Column: media-1.xlsx-Cl_1_5-symbol
Genes (2240): A2ML1, AARS1, ABCA1, ABCB4, ABCC1, ABCC2, ABCE1, ABCG2, ABHD12, ABHD18, ABI2, ABL1, ACAA2, ACAD9, ACADL, ACADS, ACADVL, ACAP2, ACAT1, ACE, ACER3, ACLY, ACSL3, ACSL4, ACSS2, ACSS3, ACTB, ACTG1, ACTN1, ACTR10, ACTR1A, ACTR2, ACTR3, ADA, ADAM10, ADAM23, ADAMTSL3, ADARB2, ADD1, ADGRL3, ADH5, ADSL, AFDN, AFG1L, AFG3L2, AGAP1, AGAP3, AGBL2, AGBL5, AGO1, AGO2, AGO3, AGPAT4, AGPAT5, AGTPBP1, AHCY, AHCYL2, AHI1, AK1, AK2, AK5, AK7, AK8, AK9, AKAP17A, AKT3, ALDH1L2, ALDH2, ALDH3B1, ALDH6A1, ALG1, ALG11, ALKBH3, AMD1, AMPD2, ANAPC2, ANAPC4, ANK2, ANK3, ANKAR, ANKEF1, ANKMY2, ANKRD16, ANKRD17, ANKRD27, ANKRD44, ANKUB1, ANO8, AP1G1, AP1M1, AP1S2, AP2A2, AP2M1, AP3B2, AP3D1, APAF1, APBA1, APEH, API5, APMAP, APP, AQP4, AQR, ARCN1, ARF1, ARF5, ARF6, ARFGAP2, ARFGEF2, ARHGAP15, ARHGAP21, ARHGAP44, ARHGAP8, ARHGDIA, ARIH1, ARIH2, ARL16, ARL2BP, ARL3, ARL6, ARL8B, ARMC2, ARMC3, ARMC6, ARMC9, ARPC3, ARPC5L, ARPP19, ARRB2, ARVCF, ASF1B, ASH1L, ASL, ASNSD1, ASPSCR1, ATAD3B, ATG3, ATIC, ATP10A, ATP10B, ATP11B, ATP1A1, ATP2B3, ATP2C1, ATP5F1A, ATP5F1B, ATP5MC2, ATP5MG, ATP5PO, ATP6V0B, ATP6V0C, ATP6V0D1, ATP6V1A, ATP6V1B2, ATP6V1C1, ATP6V1D, ATP6V1E1, ATP6V1F, ATP6V1G2, ATP6V1H, ATP8A1, ATP9B, B3GLCT, B4GALT3, B9D2, BAK1, BANF1, BAP1, BAZ1B, BBOF1, BBS1, BBS2, BBS4, BBS5, BBS7, BCAT1, BCHE, BCKDHB, BCL11A, BCL2L1, BCL7A, BEST1, BEST2, BIN3, BIRC6, BKGD, BLTP2, BMS1, BNIPL, BOP1, BPTF, BRAP, BRD3, BRD7, BRF1, BRSK2, BSDC1, BSG, BTBD10, BTBD2, BTF3, BTRC, BUD31, C10orf53, C11orf65, C1QTNF3, C1orf50, C22orf23, C2CD3, C2orf81, C8orf82, CA13, CABCOCO1, CACNA1H, CACNA2D2, CACNA2D3, CACNB1, CACTIN, CACYBP, CADPS, CALCR, CALM2, CALML3, CALR, CALU, CAMK2D, CAMK4, CAMKK1, CAMSAP1, CAMSAP2, CAND1, CANX, CAP1, CAPN3, CAPN5, CAPN7, CAPN9, CAPRIN1, CAPSL, CAPZA2, CARHSP1, CARM1, CASK, CASP3, CASP7, CASP8, CASZ1, CATIP, CAV1, CAV3, CBFB, CBL, CBR1, CBX1, CBX3, CBY1, CC2D1A, CC2D2A, CCAR1, CCDC112, CCDC124, CCDC13, CCDC146, CCDC148, CCDC157, CCDC170, CCDC180, CCDC191, CCDC25, CCDC33, CCDC39, CCDC40, CCDC42, CCDC57, CCDC60, CCDC63, CCDC66, CCDC77, CCDC81, CCDC83, CCDC88A, CCDC93, CCNG2, CCNK, CCNL1, CCNQ, CCNT2, CCNY, CCT2, CCT4, CCT5, CCT6A, CCT7, CD151, CD63, CD9, CDC37, CDC42, CDC42BPA, CDC50A, CDC5L, CDIP1, CDK11B, CDK12, CDK18, CDK5R1, CDKL1, CDV3, CELF2, CELF4, CELF5, CELSR1, CEP104, CEP112, CEP120, CEP128, CEP131, CEP135, CEP162, CEP19, CEP290, CEP41, CEP43, CEP78, CEP83, CEP89, CEP95, CEP97, CERK, CERS2, CERT1, CETN1, CETN3, CFAP100, CFAP107, CFAP126, CFAP157, CFAP161, CFAP184, CFAP20, CFAP206, CFAP210, CFAP221, CFAP251, CFAP263, CFAP276, CFAP298, CFAP299, CFAP300, CFAP410, CFAP43, CFAP44, CFAP45, CFAP46, CFAP52, CFAP53, CFAP54, CFAP57, CFAP58, CFAP61, CFAP65, CFAP69, CFAP70, CFAP74, CFAP77, CFAP91, CFAP95, CFAP96, CFL1, CHAC1, CHAT, CHCHD7, CHD1, CHD2, CHD4, CHD6, CHD9, CHDH, CHERP, CHID1, CHL1, CHMP1A, CHMP1B, CHMP2A, CHMP3, CHMP4A, CHMP5, CHORDC1, CHP1, CHRNA4, CIMAP1A, CIMAP2, CIMIP1, CIMIP6, CISD2, CKAP5, CLASRP, CLCA4, CLIC1, CLIC4, CLINT1, CLIP1, CLK2, CLK4, CLPTM1, CLPX, CLSTN1, CLSTN2, CLTA, CLTC, CLUH, CLXN, CMPK1, CNBP, CNNM2, CNOT1, CNOT4, CNOT6, CNOT7, CNP, CNTN2, CNTRL, COA6, COASY, COG5, COL11A1, COL11A2, COL24A1, COL4A1, COL5A2, COPA, COPB1, COPB2, COPS2, COPS3, COPS6, COPS7B, COPZ1, COQ2, COQ5, COQ9, CORO1B, CORO1C, COTL1, COX11, COX4I2, COX5A, CPAP, CPE, CPEB3, CPED1, CPNE2, CPNE5, CPNE8, CPNE9, CPOX, CPPED1, CPSF3, CPT2, CREB3L1, CREB3L4, CREBBP, CRISP2, CRKL, CROCC, CRYL1, CS, CSDE1, CSK, CSNK1A1, CSNK1G1, CSNK1G2, CSNK2A1, CSNK2B, CTDNEP1, CTDSPL, CTNNB1, CTNNBL1, CTPS1, CTR9, CTSD, CTTN, CUL1, CUL3, CUX1, CWC15, CWC27, CWF19L2, CXXC1, CXorf58, CYB561, CYB5A, CYB5R3, CYB5R4, CYC1, CYCS, CYFIP2, CYLD, CYRIB, CYTH1, DAB2IP, DAD1, DAGLB, DAPK1, DAW1, DAXX, DAZAP1, DBI, DBNL, DCC, DCDC1, DCDC2, DCLK3, DCP1A, DCTN1, DCTN3, DDOST, DDR2, DDRGK1, DDX1, DDX17, DDX20, DDX21, DDX23, DDX39B, DDX3X, DDX4, DDX46, DDX5, DDX6, DENND11, DENND5B, DERL2, DESI2, DGKB, DGKI, DGKQ, DHRS12, DHX38, DHX58, DHX8, DHX9, DICER1, DIP2A, DIP2C, DIRAS2, DIS3L2, DISP1, DIXDC1, DLAT, DLD, DLEC1, DLG2, DMD, DMXL1, DNA2, DNAAF1, DNAAF11, DNAAF2, DNAAF3, DNAAF4, DNAAF9, DNAH1, DNAH10, DNAH17, DNAH3, DNAH5, DNAH6, DNAH7, DNAH9, DNAI1, DNAI2, DNAI3, DNAI4, DNAJA1, DNAJA3, DNAJA4, DNAJB11, DNAJB13, DNAJC1, DNAJC11, DNAJC2, DNAJC21, DNAJC25, DNAJC27, DNAJC3, DNAJC7, DNAJC8, DNAL1, DNAL4, DNALI1, DNLZ, DNM1, DNM3, DOC2B, DOCK1, DOCK9, DOHH, DOT1L, DPP3, DPP6, DPY30, DPYSL2, DPYSL3, DPYSL5, DRC1, DRC10, DRC11, DRC2, DRC3, DRC4, DRC5, DRC7, DRC9, DSCAM, DST, DTHD1, DTNA, DTYMK, DUS2, DUSP10, DUSP14, DUSP6, DVL2, DYM, DYNC1H1, DYNC1I1, DYNC2H1, DYNC2I1, DYNC2LI1, DYNLL1, DYNLRB2, DYNLT1, DYNLT2B, DYNLT4, DYNLT5, DYRK1A, DYRK2, DYSF, DZANK1, E2F4, ECE2, EDC4, EDF1, EEF1A1, EEF1B2, EEF1G, EEF2K, EEFSEC, EFCAB11, EFCAB5, EFCAB6, EFHC1, EFHC2, EGFLAM, EGR1, EHD4, EIF1AX, EIF1B, EIF2S2, EIF2S3, EIF3A, EIF3B, EIF3C, EIF3D, EIF3E, EIF3F, EIF3H, EIF3I, EIF3K, EIF3M, EIF4A3, EIF4E1B, EIF4EBP3, EIF4G1, EIF4G2, EIF4G3, EIF4H, EIF5, EIF5A, EIF5AL1, EIF5B, ELAPOR2, ELAVL4, ELMO2, ELMOD3, ELOC, ELOVL3, ELOVL4, EMC1, EMC10, EMC2, EMC3, EMC4, EML1, ENKD1, ENKUR, ENO1, ENPP4, ENPP6, ENY2, EPB41, EPB41L2, EPB41L3, EPC1, EPN2, EPRS1, EPS15L1, EPS8L1, ERBB4, ERC1, ERCC4, ERCC6, ERH, ERLIN2, ERP29, ESD, ESPN, ESS2, ETF1, ETFB, ETNK2, EWSR1, EXD2, EXO1, EXOC1, EXOC2, EXOC3, EXOSC7, FABP3, FABP7, FAF1, FAF2, FAM120B, FAM135A, FAM13A, FAM221A, FAM227B, FAM32A, FAM47E, FAM81A, FAN1, FANCM, FARP2, FARS2, FAT1, FAU, FAXDC2, FBF1, FBN2, FBXL13, FBXL16, FBXL2, FBXO10, FBXO16, FBXO8, FBXW10, FBXW11, FERMT2, FGFR1OP2, FGFR4, FGFRL1, FHAD1, FHIP1A, FHL3, FKBP15, FKBP1B, FKBP2, FKBP4, FKBP8, FLACC1, FLAD1, FLII, FLOT1, FLOT2, FMNL2, FMR1, FNBP1L, FNDC3A, FOXJ2, FRG1, FRYL, FSCN1, FSIP1, FTCD, FTH1, FTSJ3, FUT8, FXR2, FYN, FZD4, FZD5, GABARAP, GABRB3, GALR2, GANAB, GAPDH, GAPVD1, GAR1, GART, GAS2L1, GATM, GBE1, GCC1, GCC2, GCLM, GCN1, GDI1, GEMIN5, GFM1, GFPT2, GGA1, GGT1, GGT7, GHITM, GID4, GK, GLG1, GLIPR1, GLIPR1L1, GLIPR2, GLRA2, GLRA3, GLT1D1, GLUD1, GLUL, GMIP, GMPPB, GMPS, GNA13, GNAL, GNAO1, GNAQ, GNAS, GNB4, GNB5, GNG12, GNG7, GNPNAT1, GORASP2, GOT1, GOT2, GPANK1, GPATCH1, GPATCH4, GPC4, GPC6, GPCPD1, GPD1, GPI, GPR107, GPR158, GPX4, GRAMD1A, GRAMD1B, GRAP, GRIA1, GRIK2, GRIK3, GRIN1, GRIN3A, GRK3, GRK6, GRM3, GRPEL1, GSK3B, GSTM4, GTF2A2, GTF2B, GTF2F2, GTF3C5, GTPBP1, GTPBP4, GYG2, H2AC1, H2AC20, H3-3A, H4C1, HADHA, HCN1, HDAC2, HDHD5, HDLBP, HEATR4, HEATR5B, HECTD1, HELZ, HELZ2, HERC2, HERPUD1, HEXB, HINT2, HIP1, HK2, HM13, HMCN1, HMG20A, HMGB1, HMGB2, HNRNPA2B1, HNRNPD, HNRNPDL, HNRNPF, HNRNPL, HNRNPUL1, HPCAL1, HPGDS, HPRT1, HSBP1, HSD17B10, HSD17B12, HSF1, HSP90AA1, HSP90B1, HSPA4L, HSPA5, HSPA8, HSPA9, HSPD1, HSPE1, HSPG2, HTATIP2, HTR1A, HTT, HUWE1, HYDIN, HYLS1, HYPK, IAH1, IDH2, IFT122, IFT140, IFT172, IFT20, IFT43, IFT52, IFT56, IFT57, IFT74, IFT80, IFT81, IGFALS, IGHMBP2, IKBKE, ILK, ILKAP, IMP4, IMPA1, IMPA2, IMPDH1, ING3, INO80, INPP5A, INPP5F, INSR, INTS6L, IPO5, IPO7, IQCB1, IQCH, IQUB, ISCU, ISOC1, ITGA5, ITGA8, ITGB1, ITSN1, IVNS1ABP, IWS1, JADE1, JAG1, JPH3, KARS1, KAT2B, KAT5, KAT8, KATNA1, KATNIP, KCNAB2, KCND1, KCNH3, KCNH5, KCNH7, KCNH8, KCNMA1, KCNN2, KCNQ1, KCTD21, KDELR2, KDM1A, KDM1B, KDM2B, KDM3A, KDM5D, KDM6A, KDM8, KHDRBS2, KHNYN, KHSRP, KIAA0319, KIAA0513, KIF15, KIF17, KIF19, KIF1A, KIF1B, KIF26A, KIF27, KIF2A, KIF3A, KIF3B, KIF5B, KIF6, KIFAP3, KIFBP, KLC2, KLHDC3, KLKB1, KMT2C, KMT5A, KNDC1, KPNA4, KRR1, KRTCAP2, KYAT3, L2HGDH, LAMA1, LARP1, LARP1B, LARS1, LASP1, LBR, LCA5, LCMT2, LDHA, LEF1, LEMD3, LENG8, LEPROT, LETM1, LIAS, LIFR, LIMS1, LIN37, LIN54, LIN7B, LIN9, LLGL2, LMAN1, LMNA, LONP1, LOXHD1, LPCAT1, LRBA, LRGUK, LRP4, LRRC23, LRRC24, LRRC27, LRRC45, LRRC47, LRRC4B, LRRC56, LRRC59, LRRC63, LRRC71, LRRCC1, LRRFIP2, LRRIQ3, LRTOMT, LRWD1, LSM1, LSM14A, LTA4H, LTN1, LUC7L, LUC7L3, LYPLA1, LZIC, LZTFL1, MACF1, MACO1, MACROH2A1, MADD, MAEA, MAGOHB, MAN2A1, MAN2C1, MANF, MAP1LC3C, MAP2K6, MAP3K1, MAP3K11, MAP3K12, MAP3K19, MAP3K2, MAP3K3, MAP3K4, MAP3K5, MAP3K7, MAP4K3, MAP4K5, MAPK10, MAPK11, MAPK15, MAPKBP1, MAPRE1, MARCHF5, MARK2, MARK3, MAT1A, MAT2A, MBLAC1, MCC, MCEE, MCFD2, MCM5, MCM6, MDH1, MDH2, MDN1, ME1, MEAF6, MED11, MED19, MED6, MEF2A, MEIG1, MEIS2, METAP2, METTL14, METTL25, METTL6, MFAP1, MFN1, MFN2, MGAT5, MGST3, MIB1, MICOS10, MIEN1, MIF, MIIP, MIMS1, MINDY1, MINDY4, MKS1, MLF1, MLX, MMAB, MMACHC, MMUT, MNAT1, MNS1, MOB3A, MOK, MORC2, MORF4L1, MORN1, MORN3, MORN5, MOV10L1, MPDZ, MPP2, MPPED1, MRAS, MRC1, MRC2, MROH1, MRPL12, MRPL28, MRPL46, MRPS16, MRPS25, MRPS35, MRPS5, MRPS9, MSH4, MSI1, MSI2, MSN, MT-CO1, MT-CO2, MT-ND2, MT-ND4, MT-ND5, MTA3, MTAP, MTHFD1, MTIF2, MTMR2, MTRFR, MTSS2, MVP, MYCBP, MYCBP2, MYCBPAP, MYEF2, MYG1, MYH11, MYL1, MYL12B, MYL6B, MYL9, MYO15A, MYO1E, MYO6, MYO7A, MYOF, NAA15, NAA20, NAA40, NACA, NALCN, NAP1L1, NAPEPLD, NARS1, NAV2, NBEAL1, NCAM1, NCAPD2, NCAPH, NCLN, NCOA5, NCOR1, NCSTN, NDRG1, NDUFA12, NDUFA13, NDUFA2, NDUFA8, NDUFA9, NDUFAF3, NDUFB5, NDUFB8, NDUFB9, NDUFS1, NDUFS4, NDUFS5, NDUFV1, NDUFV2, NEDD8, NEK1, NEK11, NEK7, NEK8, NEMF, NEO1, NEURL1B, NF1, NFAT5, NFIX, NFS1, NFX1, NICN1, NIPBL, NIPSNAP1, NISCH, NKAP, NKX2-4, NME1, NME2, NME5, NME7, NME8, NMUR2, NNT, NOG, NOL10, NOMO2, NOP10, NOP16, NOP56, NOSTRIN, NOTCH2, NOXRED1, NPEPPS, NPHP1, NPHP4, NPR1, NRBP2, NRXN1, NSA2, NSD1, NSF, NTMT1, NUB1, NUBP2, NUCB1, NUCLEOLIN, NUDC, NUDCD1, NUDCD3, NUDT18, NUDT21, NUDT9, NUP205, NUP210, NUP50, NVL, NWD2, ODAD2, ODAD3, ODAD4, ODC1, OGDHL, OGG1, OGT, OLA1, OMA1, ONECUT1, OPLAH, OSBP2, OSBPL1A, OSBPL2, OSBPL9, OSCP1, OSTF1, OTOF, OTUD5, OXA1L, OXCT1, P2RX4, P4HB, PA2G4, PABPC4, PACRG, PAF1, PAFAH1B1, PAFAH1B3, PAK1, PAK3, PAM, PAM16, PAN3, PAPSS2, PARP2, PARP3, PARVB, PBRM1, PBX3, PCCA, PCCB, PCDH1, PCDH11X, PCDH11Y, PCDH9, PCDHB10, PCDHGA10, PCK1, PCK2, PCSK1, PCSK2, PCYT2, PDCD10, PDCD11, PDCD4, PDE2A, PDE4D, PDHB, PDHX, PDIA3, PDIA5, PDPK1, PDS5B, PDXK, PELI2, PELO, PFDN2, PFDN4, PFDN5, PFDN6, PGBD3, PGD, PGGHG, PGK1, PGLS, PGLYRP2, PGM1, PGM2, PGRMC2, PHACTR4, PHAX, PHB1, PHF10, PHF7, PHKB, PHKG1, PHTF2, PI16, PI4KA, PIBF1, PICK1, PIEZO1, PIGP, PIGT, PIH1D2, PIK3C3, PIK3R1, PIM1, PIP4K2B, PIP4P2, PITPNA, PITPNB, PIWIL1, PKD1L2, PKD2, PKD2L1, PKM, PKN2, PLAA, PLAC8L1, PLCB4, PLCE1, PLCXD3, PLD6, PLEKHB2, PLEKHM3, PLK1, PLK4, PLPBP, PLSCR1, PMM2, PNKP, PNN, PNPLA7, POC1A, POGK, POLA1, POLG, POLH, POLR2A, POLR2B, POLR2K, POLRMT, POR, PPAT, PPEF1, PPFIA1, PPFIA2, PPFIBP1, PPIB, PPIG, PPIL6, PPM1A, PPME1, PPP1CA, PPP1R12B, PPP1R3B, PPP2CA, PPP2R1A, PPP2R2A, PPP2R3A, PPP3CA, PPP3R1, PPP4R3A, PRC1, PRDX2, PRDX3, PRDX5, PRELID3B, PREP, PRKAA2, PRKACA, PRKAR1B, PRKAR2A, PRKCA, PRKCE, PRKCI, PRKCSH, PRKDC, PRKG1, PRMT1, PRMT8, PRP4K, PRPF19, PRPF38A, PRPF38B, PRPF6, PRPF8, PRPS1, PRSS12, PRXL2B, PRXL2C, PSD3, PSENEN, PSMA2, PSMA4, PSMB1, PSMB4, PSMB7, PSMC3, PSMC4, PSMC5, PSMC6, PSMD1, PSMD12, PSMD13, PSMD14, PSMD2, PSMD3, PSMD4, PTBP1, PTK7, PTP4A1, PTPDC1, PTPN11, PTPN23, PTPN4, PTPRN2, PTPRS, PTRH2, PTS, PURA, PYGM, QDPR, QPRT, QSOX1, RAB11A, RAB11FIP3, RAB1A, RAB21, RAB28, RAB2A, RAB39B, RAB3C, RAB4A, RAB5A, RAB6A, RAB7A, RAB8A, RAB8B, RABGAP1L, RABL2A, RAC1, RAC2, RACK1, RAD21, RAD23A, RAD50, RAD54L2, RAE1, RAF1, RALA, RALGAPA1, RAN, RANBP10, RANBP3, RAP1B, RAPGEF4, RARS1, RARS2, RASGRF1, RASL10B, RASSF1, RASSF8, RBBP5, RBBP6, RBBP7, RBCK1, RBM10, RBM17, RBM18, RBM22, RBM25, RBM39, RBM4, RBM8A, RBPMS, RBSN, RBX1, RCC1, RCCD1, RCN1, RCN2, RECQL, RECQL5, REEP5, REEP6, REV1, RFC1, RFC4, RGS5, RGS7, RHOA, RIBC2, RIC1, RIGI, RIIAD1, RILPL1, RIMS2, RIPOR2, RMDN1, RMND1, RNASEH1, RNF11, RNF123, RNF14, RNF150, RNF217, RNF31, RNF40, RNF7, ROGDI, ROPN1L, RP2, RPGRIP1L, RPL11, RPL12, RPL13, RPL13A, RPL17, RPL18, RPL18A, RPL19, RPL21, RPL22, RPL23, RPL23A, RPL24, RPL26, RPL27, RPL27A, RPL28, RPL29, RPL3, RPL30, RPL31, RPL32, RPL35A, RPL36, RPL36A, RPL37A, RPL38, RPL39, RPL5, RPL6, RPL7, RPL7A, RPL8, RPL9, RPLP0, RPLP1, RPLP2, RPN1, RPN2, RPS10, RPS11, RPS12, RPS13, RPS14, RPS15, RPS15A, RPS16, RPS17, RPS19, RPS2, RPS20, RPS21, RPS23, RPS25, RPS28, RPS3, RPS3A, RPS4Y1, RPS5, RPS6KB2, RPS7, RPS8, RPS9, RPSA, RPUSD2, RRM1, RRP9, RRS1, RSBN1L, RSPH1, RSPH10B2, RSPH14, RSPH3, RSPH4A, RSPH6A, RSPH9, RSRC2, RTF1, RTN1, RUNDC1, RUSF1, RUVBL1, RUVBL2, RWDD4, RXRA, RYK, RYR2, SAMD8, SAP18, SAR1A, SARAF, SARM1, SARNP, SART1, SART3, SAXO1, SAXO2, SAXO4, SBF2, SCAMP1, SCAP, SCAPER, SCGN, SCLT1, SCO1, SCYL1, SCYL2, SDAD1, SDCBP, SDHA, SDHB, SDHC, SDHD, SDSL, SEC11C, SEC13, SEC23A, SEC24C, SEC31A, SEC61B, SEC61G, SEC63, SECISBP2L, SEL1L, SEL1L3, SELENOF, SELENOM, SELENOT, SELENOW, SEPHS1, SEPTIN11, SEPTIN4, SEPTIN7, SERP2, SET, SETD2, SETMAR, SF1, SF3A1, SF3A2, SF3A3, SF3B1, SF3B2, SF3B3, SF3B5, SF3B6, SFSWAP, SFXN1, SGSM1, SGSM3, SGTB, SH3BGRL3, SH3KBP1, SHANK3, SIDT1, SIK2, SIN3A, SIRT5, SKI, SKP1, SLC12A5, SLC12A9, SLC15A2, SLC18A2, SLC18A3, SLC25A11, SLC25A12, SLC25A30, SLC29A4, SLC2A13, SLC2A3, SLC30A2, SLC30A9, SLC35E1, SLC38A10, SLC38A11, SLC39A7, SLC40A1, SLC46A3, SLC4A10, SLC4A11, SLC5A7, SLC60A1, SLC6A5, SLC7A1, SLC9B2, SLMAP, SLU7, SMAD4, SMARCA1, SMARCA4, SMARCA5, SMARCB1, SMARCC2, SMARCD1, SMC1A, SMC3, SMC4, SMG6, SMIM14, SMYD1, SNAP25, SND1, SNRK, SNRNP200, SNRNP70, SNRPB, SNRPC, SNRPD2, SNRPD3, SNRPF, SNTB1, SNW1, SNX2, SNX25, SNX27, SNX32, SOAT1, SOD2, SORT1, SOX2, SPAG1, SPAG16, SPAG17, SPAG6, SPAG8, SPAST, SPATA17, SPATA4, SPATA6, SPATS1, SPCS1, SPCS2, SPCS3, SPDEF, SPECC1L, SPEF1, SPEF2, SPEN, SPG7, SPMIP7, SPNS1, SPON1, SPTAN1, SPTBN1, SPTLC1, SRC, SRCAP, SRGAP1, SRGAP3, SRP68, SRP72, SRPK3, SRPRA, SRPRB, SRRT, SRSF1, SRSF10, SRSF4, SRSF6, SSNA1, SSR1, SSR2, SSR3, SSRP1, ST13, ST7, STAM2, STIM1, STIP1, STK10, STK24, STK3, STK36, STK38L, STK39, STK4, STOM, STOML3, STPG4, STRIP1, STRN, STT3A, STT3B, STUM, STX5, STXBP1, STXBP2, STXBP5, STYXL1, SUCLA2, SUCLG1, SUCLG2, SUGP1, SUGT1, SUOX, SUPT16H, SUPT5H, SUPT6H, SUZ12, SVIL, SVOP, SYAP1, SYDE2, SYK, SYMPK, SYN2, SYNE1, SYNGR2, SYNJ1, SYP, SYT1, SYT11, SYT14, SYT15, SYT9, SYVN1, TAF1, TAF13, TAF2, TAGLN3, TAOK1, TAOK2, TARDBP, TARS1, TBC1D10B, TBC1D13, TBC1D14, TBC1D15, TBC1D19, TBC1D30, TBC1D31, TBCA, TBCEL, TBPL1, TCHP, TCP1, TCP11L1, TCTN3, TDRKH, TECR, TEKT1, TEKT2, TEKT3, TEKT4, TENM2, TENT4A, TENT5C, TENT5D, TEP1, TEX2, TEX9, TH, THG1L, THOC1, THOC2, THOP1, TIA1, TIGD1, TIGD6, TIGD7, TIMCC, TIPE1, TKT, TLE3, TLK1, TLN1, TM2D1, TM2D2, TM9SF3, TM9SF4, TMBIM1, TMED10, TMED2, TMED4, TMED7, TMEM107, TMEM115, TMEM129, TMEM138, TMEM143, TMEM147, TMEM14C, TMEM167A, TMEM184C, TMEM216, TMEM222, TMEM231, TMEM232, TMEM258, TMEM33, TMEM38B, TMEM50B, TMEM67, TMF1, TMPRSS2, TMPRSS9, TNIK, TOB2, TOGARAM1, TOMM20, TOMM40, TOMM70, TOP1, TOP2A, TP53BP2, TP63, TPD52L2, TPGS1, TPGS2, TPI1, TPM1, TPM3, TPR, TPRG1, TPT1, TRA2A, TRA2B, TRAF1, TRAF2, TRAF3, TRAF4, TRAF5, TRAF6, TRAM1, TRAP1, TRAPPC11, TRAPPC8, TRHDE, TRIO, TRIP11, TRIP12, TRMT1L, TRPA1, TRPC6, TRPM2, TRPM3, TRPM7, TRPT1, TSFM, TSGA10, TSNAXIP1, TSPAN11, TSPAN17, TSPAN9, TSPOAP1, TSTD1, TTBK1, TTC16, TTC17, TTC21B, TTC23L, TTC29, TTC38, TTC6, TTI1, TTLL1, TTLL7, TTLL8, TTLL9, TTN, TUB, TUBA1A, TUBA1C, TUBA4A, TUBB4B, TUBE1, TUFM, TUSC3, TUT7, TWF1, TXLNA, TXN, TXN2, TXNDC11, TXNDC17, TXNDC9, TXNRD1, TXNRD2, U2AF1, U2AF2, U2SURP, UBA1, UBA52, UBAC1, UBB, UBC, UBE2B, UBE2D2, UBE2D4, UBE2G1, UBE2G2, UBE2I, UBE2J2, UBE2L3, UBE2M, UBE2N, UBE2U, UBE2V1, UBE2Z, UBE3B, UBE4A, UBL3, UBL5, UBQLN1, UBR3, UBR4, UBR5, UBTD2, UBXN4, UCHL3, UCHL5, UFC1, UFL1, ULK2, UNC13B, UNC50, UNC5B, UNC5D, UNC80, UNG, UPF1, UPF3B, UQCC1, UQCRC1, UQCRFS1, UQCRQ, USP14, USP2, USP20, USP3, USP32, USP5, USP6NL, USP7, UTP14A, UTP20, VAMP1, VAPA, VBP1, VCL, VCP, VDAC1, VDAC2, VMP1, VPS13B, VPS13C, VPS18, VPS28, VPS29, VPS35, VPS37C, VPS45, VPS4A, VTA1, VTI1A, VWA3A, VWA3B, VWA5A, WAPL, WASL, WBP2, WDFY3, WDR13, WDR19, WDR35, WDR44, WDR45B, WDR46, WDR47, WDR48, WDR49, WDR54, WDR70, WDR81, WDR83OS, WDR86, WDR88, WDR93, WDTC1, WNK1, WWOX, XBP1, XIAP, XIRP2, XKR6, XPA, XPR1, XRCC5, XRN1, XRN2, XRRA1, YBX2, YBX3, YIF1B, YIPF3, YIPF4, YKT6, YME1L1, YPEL5, YTHDC1, YTHDF2, YWHAE, YWHAZ, ZBBX, ZBED8, ZC2HC1A, ZC3H12C, ZDHHC2, ZDHHC3, ZDHHC7, ZFAND5, ZFPL1, ZFR, ZGPAT, ZMPSTE24, ZMYM2, ZMYND11, ZMYND12, ZMYND8, ZNF207, ZNF226, ZNF333, ZNF346, ZNF878, ZNFX1, ZNRD2, ZRANB1, ZRANB2, ZRSR2, ZSWIM8, ZW10, ZYG11B

Column: media-1.xlsx-Cl_2_0-symbol
Genes (1694): A2ML1, AAMDC, AARS1, ABCA1, ABCB4, ABCC1, ABCC2, ABCE1, ABCG2, ABHD18, ABLIM1, ACAA2, ACAD9, ACADL, ACADVL, ACAT1, ACE, ACSL3, ACSL4, ACSS2, ACSS3, ACTB, ACTG1, ACTN1, ACTR10, ACTR2, ACTR3, ADA, ADAM10, ADAM23, ADARB2, ADCY9, ADD1, ADH5, ADSL, AFDN, AFG1L, AFG3L2, AGAP1, AGAP3, AGBL2, AGO1, AGO2, AGO3, AHCY, AHCYL2, AK1, AK2, AK5, AK7, AK9, AKAP17A, ALDH2, ALDH3B1, ALDH6A1, ALG1, ALKBH3, AMD1, ANAPC4, ANK2, ANK3, ANKRD17, ANKRD44, AP1M1, AP1S2, AP2A2, AP2M1, AP3B2, AP3D1, APAF1, APBA1, APEH, API5, APMAP, APP, AQP4, AQR, ARCN1, ARF1, ARF5, ARFGAP2, ARFGEF2, ARHGAP15, ARHGAP21, ARHGAP8, ARHGDIA, ARIH2, ARL16, ARL8B, ARPC5L, ARPP19, ASF1B, ASH1L, ASL, ASNSD1, ASPSCR1, ATAD3B, ATG3, ATIC, ATP10A, ATP10B, ATP1A1, ATP2B3, ATP5F1A, ATP5F1B, ATP5MC2, ATP5MG, ATP5PO, ATP6V0B, ATP6V0C, ATP6V1B2, ATP6V1E1, ATP6V1G2, ATP8A1, ATP9B, BAK1, BANF1, BAP1, BARHL2, BAZ1B, BBOF1, BBS1, BBS2, BBS5, BBS7, BCL2L1, BCL7A, BEST2, BIRC6, BKGD, BMS1, BPTF, BRAP, BRD3, BRD7, BRF1, BTBD10, BTF3, BTRC, BUD31, C1QTNF3, C1orf50, C2CD3, CA13, CABCOCO1, CACNA1H, CACNA2D2, CACNA2D3, CACNB1, CACTIN, CACYBP, CADPS, CALM2, CALR, CALU, CAMK2D, CAMSAP2, CANX, CAP1, CAPN3, CAPN9, CAPRIN1, CAPSL, CAPZA2, CASK, CASP7, CASZ1, CATIP, CAV1, CAV3, CBFB, CBL, CBR1, CBX1, CBX3, CC2D1A, CC2D2A, CCAR1, CCDC112, CCDC124, CCDC146, CCDC170, CCDC191, CCDC33, CCDC39, CCDC40, CCDC57, CCDC63, CCDC81, CCDC83, CCDC88A, CCDC93, CCN2, CCNG2, CCNK, CCNL1, CCNQ, CCNT2, CCNY, CCT2, CCT4, CCT5, CCT6A, CCT7, CD151, CD63, CD9, CDC37, CDC42, CDC42BPA, CDC50A, CDC5L, CDIP1, CDK11B, CDK12, CDK18, CDK5R1, CDKL1, CDV3, CELF2, CELF5, CELSR1, CEP131, CEP135, CEP162, CEP290, CEP43, CEP83, CEP89, CERS2, CETN1, CFAP100, CFAP107, CFAP157, CFAP161, CFAP184, CFAP206, CFAP210, CFAP251, CFAP276, CFAP298, CFAP43, CFAP44, CFAP45, CFAP46, CFAP52, CFAP53, CFAP54, CFAP57, CFAP58, CFAP61, CFAP65, CFAP69, CFAP70, CFAP91, CFDP1, CFL1, CHAC1, CHAT, CHD2, CHD4, CHD6, CHD9, CHERP, CHMP2A, CHMP3, CHMP4A, CHMP5, CHORDC1, CHRNA4, CHRNA5, CHRNA9, CIMAP1A, CIMAP2, CIMIP1, CISD2, CKAP5, CLASRP, CLCA4, CLIC1, CLIC4, CLINT1, CLIP1, CLK2, CLK4, CLPTM1, CLPX, CLSTN1, CLSTN2, CLTA, CLTC, CLUH, CNBP, CNGA3, CNNM2, CNOT1, CNOT4, CNOT6, CNOT7, CNTN2, CNTNAP2, CNTRL, COA6, COASY, COG5, COL11A1, COL11A2, COL1A2, COL24A1, COL4A1, COL5A2, COPA, COPB1, COPB2, COPS2, COPS3, COPS6, COPS7B, COPZ1, COQ2, COQ5, CORO1C, COTL1, COX4I2, COX5A, CPE, CPNE5, CPOX, CPPED1, CPSF3, CREB3L1, CREBBP, CRKL, CROCC, CRYL1, CS, CSDE1, CSK, CSNK1A1, CSNK2A1, CSNK2B, CSTF2, CTNNB1, CTNNBL1, CTPS1, CTR9, CTSD, CTTN, CUL3, CUX1, CWC15, CXorf58, CYB5A, CYC1, CYCS, CYFIP2, CYLD, DAB2IP, DAD1, DAGLB, DAPK1, DAXX, DAZAP1, DBI, DBNL, DCC, DCDC2, DCP1A, DCTN1, DDC, DDOST, DDX1, DDX17, DDX21, DDX23, DDX39B, DDX3X, DDX4, DDX46, DDX5, DDX6, DENND5B, DESI2, DGKQ, DHRS12, DHX38, DHX58, DHX8, DHX9, DICER1, DIP2A, DIP2C, DIRAS2, DLAT, DLD, DLG2, DMD, DMXL1, DNA2, DNAAF3, DNAAF4, DNAH1, DNAH10, DNAH3, DNAH5, DNAH6, DNAH7, DNAH9, DNAI1, DNAI2, DNAI4, DNAJA1, DNAJA3, DNAJA4, DNAJB13, DNAJC1, DNAJC11, DNAJC2, DNAJC25, DNAJC3, DNAJC7, DNAJC8, DNALI1, DNLZ, DNM1, DOC2B, DOCK1, DOCK9, DOHH, DOT1L, DPH7, DPP3, DPP6, DPY30, DPYSL2, DPYSL3, DPYSL5, DRC1, DRC10, DRC11, DRC2, DRC4, DRC7, DSCAM, DST, DTNA, DTYMK, DUS2, DUSP10, DUSP14, DVL2, DYM, DYNC1H1, DYNC1I1, DYNC2H1, DYNC2I1, DYNLL1, DYNLRB2, DYNLT1, DYNLT2B, DYNLT4, DYNLT5, DYRK1A, DYSF, DZANK1, E2F4, ECE2, EDC4, EDF1, EEF1A1, EEF1B2, EEF1G, EFCAB5, EFCAB6, EFHC1, EFHC2, EGFLAM, EGR1, EIF1AX, EIF1B, EIF2S3, EIF3A, EIF3B, EIF3C, EIF3D, EIF3E, EIF3F, EIF3H, EIF3I, EIF3K, EIF3M, EIF4A3, EIF4E1B, EIF4G1, EIF4G2, EIF4G3, EIF4H, EIF5, EIF5A, EIF5AL1, EIF5B, ELAPOR2, ELMO2, ELOB, ELOVL3, EMC1, EMC10, EMC3, EML1, ENKUR, ENO1, ENPP4, ENPP6, ENY2, EPB41, EPB41L2, EPB41L3, EPC1, EPN2, EPRS1, EPS15L1, ERBB4, ERC1, ERCC6, ERH, ERLIN2, ERP29, ESD, ETF1, ETFB, EWSR1, EXD2, EXO1, EXOC1, EXOC3, EXOSC7, FABP3, FABP7, FAF1, FAF2, FAM120B, FAM135A, FAM221A, FAM227B, FAM32A, FARS2, FAT1, FAU, FBN2, FBXW11, FCHSD2, FERMT2, FGFR1OP2, FGFR2, FGFR4, FHAD1, FHIP1A, FKBP15, FKBP1B, FKBP2, FKBP4, FKBP8, FLACC1, FLI1, FLOT1, FLOT2, FMNL2, FNDC3A, FRG1, FRYL, FSCN1, FSIP1, FTCD, FTH1, FTSJ3, FXR2, FYN, FZD4, FZD5, GABARAP, GABRB3, GANAB, GAPDH, GAR1, GART, GATM, GCC1, GCC2, GCH1, GCLM, GCN1, GDI1, GFM1, GFPT2, GGT1, GHITM, GK, GLG1, GLIPR1, GLIPR1L1, GLIPR2, GLRA2, GLRA3, GLUD1, GLUL, GNA13, GNAL, GNAO1, GNAQ, GNAS, GNB4, GNG12, GNG7, GOT1, GOT2, GPATCH1, GPATCH4, GPC4, GPC6, GPCPD1, GPD1, GPI, GPR107, GPX4, GRAMD1A, GRIA1, GRIK2, GRIK3, GRIN1, GRIN3A, GRK6, GRN, GRPEL1, GSTM4, GTF2A2, GTF2B, GTF3C5, GTPBP1, GTPBP4, GYG2, H2AC1, H2AC20, H3-3A, H4C1, HADHA, HCN1, HDAC2, HDLBP, HEATR5B, HECTD1, HELZ, HELZ2, HERC2, HERPUD1, HEXB, HIP1, HK2, HM13, HMCN1, HMG20A, HMGB1, HMGB2, HNRNPA2B1, HNRNPD, HNRNPDL, HNRNPF, HNRNPL, HNRNPUL1, HPCAL1, HPGDS, HSBP1, HSD17B10, HSF1, HSP90AA1, HSP90B1, HSPA4L, HSPA5, HSPA8, HSPA9, HSPD1, HSPE1, HSPG2, HTR1A, HTT, HUWE1, HYDIN, HYPK, IDH2, IFT122, IFT140, IFT172, IFT20, IFT57, IFT74, IGFALS, IKBKE, ILK, ILKAP, IMPDH1, INO80, INPP5A, INPP5F, INSR, INTS6L, IPO5, IPO7, IQUB, IRF2BPL, ISCU, ITGA5, ITGA8, ITGB1, ITSN1, IVNS1ABP, IWS1, KARS1, KAT5, KCNAB2, KCNH3, KCNH7, KCNMA1, KDELR2, KDM1A, KDM1B, KDM2B, KDM3A, KDM5D, KDM6A, KHDRBS2, KHNYN, KHSRP, KIAA0513, KIF15, KIF17, KIF19, KIF1A, KIF1B, KIF26A, KIF27, KIF3A, KIF3B, KIF5B, KIF6, KIFAP3, KLC2, KLKB1, KMT2C, KMT5A, KPNA4, KRR1, KRTCAP2, L2HGDH, LAMA1, LARP1, LARP1B, LARS1, LASP1, LBR, LCMT2, LDB1, LEMD3, LENG8, LETM1, LIMS1, LIN37, LIN54, LIN7B, LIN9, LMF2, LMNA, LMO1, LONP1, LOXHD1, LRBA, LRP4, LRRC27, LRRC45, LRRC47, LRRC4B, LRRC59, LRRCC1, LRRFIP2, LRWD1, LSM1, LSM14A, LTA4H, LTN1, LUC7L, LUC7L3, LYPLA1, LZIC, LZTFL1, MACF1, MACO1, MADD, MAEA, MAGOHB, MAN2A1, MAN2C1, MANF, MAP3K11, MAP3K2, MAP3K3, MAP3K4, MAP3K5, MAP3K7, MAP4K5, MAPK10, MAPK11, MAPKBP1, MAPRE1, MARCHF5, MARK2, MARK3, MAT2A, MBD3, MBLAC1, MCC, MCM5, MCM6, MCU, MDH1, MDH2, MDN1, ME1, MECOM, MED19, MEIG1, MEIS2, METAP2, METTL14, METTL25, MFAP1, MFN1, MFN2, MGST3, MIB1, MICOS10, MIEN1, MIF, MIIP, MIMS1, MLX, MNAT1, MNS1, MORC2, MORF4L1, MORN1, MORN3, MOV10L1, MPDZ, MPP2, MPPED1, MRAS, MRC1, MRC2, MROH1, MRPL12, MRPL17, MRPS16, MRPS25, MRPS35, MRPS5, MRPS9, MSH4, MSI1, MSI2, MSN, MT-CO1, MT-CO2, MT-ND2, MT-ND4, MT-ND5, MTA3, MTHFD1, MTRFR, MTSS2, MVP, MYCBP, MYCBP2, MYEF2, MYG1, MYH11, MYL1, MYL12B, MYL6B, MYL9, MYO15A, MYO1E, MYO6, MYO7A, MYOF, NAA15, NAA20, NAA40, NACA, NALCN, NAP1L1, NAPEPLD, NARS1, NAV2, NCAPD2, NCAPH, NCLN, NCOA5, NCOR1, NCSTN, NDRG1, NDUFA12, NDUFA13, NDUFA8, NDUFA9, NDUFAF3, NDUFB5, NDUFB8, NDUFB9, NDUFS1, NDUFS4, NDUFS5, NDUFV1, NEDD4L, NEDD8, NEK1, NEK7, NEK8, NEMF, NEO1, NF1, NFAT5, NFIX, NFX1, NIPBL, NIPSNAP1, NISCH, NKX2-4, NME1, NME2, NME8, NNT, NOMO2, NOP10, NOP56, NOS1AP, NOSTRIN, NOTCH2, NPEPPS, NPHP1, NPR1, NR6A1, NRXN1, NSA2, NSD1, NSF, NTMT1, NUB1, NUBP2, NUCB1, NUCLEOLIN, NUDC, NUDCD1, NUDCD3, NUDT18, NUDT9, NUP205, NUP210, NUP50, NVL, ODAD3, ODAD4, ODC1, OGDHL, OGFR, OGT, OLA1, OMA1, ONECUT1, OPLAH, OSBP2, OSBPL2, OSBPL9, OTOF, OXA1L, OXCT1, P2RX4, P4HB, PA2G4, PABPC4, PACRG, PAFAH1B1, PAK1, PAK3, PAN3, PAPSS2, PARP2, PARP3, PARVB, PBRM1, PBX3, PC, PCCA, PCCB, PCDH1, PCDH11X, PCDH11Y, PCDH9, PCDHA11, PCDHB10, PCK1, PCK2, PCSK1, PCSK2, PCYT2, PDCD11, PDCD4, PDE2A, PDIA3, PDIA5, PDS5B, PELI2, PELO, PFDN2, PFDN4, PFDN6, PGBD3, PGD, PGK1, PGLYRP2, PGM1, PGM2, PGRMC2, PHACTR4, PHB1, PHF7, PHKB, PHTF2, PI16, PI4KA, PIBF1, PICK1, PIGP, PIGT, PIK3C3, PIM1, PITPNA, PIWIL1, PKD1L2, PKD2, PKD2L1, PKM, PKN2, PLAC8L1, PLCB4, PLCE1, PLEKHM3, PLK1, PLOD1, PNKP, PNN, PNPLA7, POGK, POLA1, POLG, POLH, POLR2A, POLR2B, POLR2K, POLRMT, POR, POU3F4, PPAT, PPEF1, PPFIA1, PPFIA2, PPFIBP1, PPIB, PPIG, PPM1A, PPP1CA, PPP1R12B, PPP2CA, PPP2R1A, PPP2R2A, PPP3R1, PPP4R3A, PRDX2, PRDX3, PRDX5, PRELID3B, PRKACA, PRKAR1B, PRKAR2A, PRKCA, PRKCI, PRKCSH, PRKDC, PRKG1, PRMT1, PRMT8, PROX1, PRP4K, PRPF19, PRPF38A, PRPF38B, PRPF6, PRPF8, PRSS12, PRXL2B, PSD3, PSENEN, PSMA4, PSMB1, PSMB4, PSMB7, PSMC4, PSMC5, PSMD1, PSMD12, PSMD13, PSMD14, PSMD2, PSMD3, PSMD4, PTBP1, PTK7, PTPN23, PTPN4, PTPRJ, PTPRN2, PTPRS, PTRH2, PURA, PYGM, QDPR, QKI, QPRT, RAB11A, RAB11FIP3, RAB1A, RAB28, RAB2A, RAB39B, RAB3C, RAB7A, RAB8A, RABGAP1L, RAC1, RAC2, RACK1, RAD21, RAD23A, RAD50, RAD54L2, RAF1, RALA, RALGAPA1, RAN, RANBP10, RAP1B, RAPGEF4, RARS1, RASGRF1, RASSF1, RASSF8, RBBP5, RBBP6, RBBP7, RBCK1, RBM10, RBM18, RBM22, RBM25, RBM39, RBM4, RBM8A, RBPMS, RBSN, RBX1, RCC1, RCN1, RCN2, RECQL, RECQL5, RERE, REV1, RGS5, RHOA, RIBC2, RIC1, RIGI, RIIAD1, RILPL1, RIMS2, RIPOR2, RMDN1, RMND1, RNASEH1, RNF123, RNF31, RNF40, ROPN1L, ROR1, RP2, RPGRIP1L, RPL11, RPL12, RPL13, RPL13A, RPL17, RPL18, RPL18A, RPL19, RPL21, RPL22, RPL23, RPL23A, RPL24, RPL26, RPL27, RPL27A, RPL28, RPL29, RPL3, RPL30, RPL31, RPL32, RPL35A, RPL36, RPL36A, RPL37A, RPL38, RPL39, RPL5, RPL6, RPL7, RPL7A, RPL8, RPL9, RPLP0, RPLP1, RPLP2, RPN1, RPN2, RPS10, RPS11, RPS12, RPS13, RPS14, RPS15, RPS15A, RPS16, RPS17, RPS19, RPS2, RPS20, RPS21, RPS23, RPS25, RPS28, RPS3, RPS3A, RPS4Y1, RPS5, RPS6KB1, RPS6KB2, RPS7, RPS8, RPS9, RPSA, RRM1, RRS1, RSBN1L, RSPH1, RSPH14, RSPH3, RSPH4A, RSPH6A, RSPH9, RSRC2, RTF1, RTN1, RUNDC1, RUNX1, RUSF1, RUVBL1, RUVBL2, RYK, RYR2, SAP18, SAR1A, SARAF, SARNP, SART1, SART3, SAXO2, SAXO4, SBF2, SCAMP1, SCAP, SCAPER, SCGN, SCLT1, SCO1, SCX, SDAD1, SDCBP, SDF2, SDHA, SDHB, SDHC, SDHD, SDSL, SEC11C, SEC13, SEC24C, SEC31A, SEC61B, SEC61G, SEL1L, SEL1L3, SELENOF, SELENOT, SELENOW, SENP7, SEPHS1, SEPTIN11, SEPTIN4, SEPTIN7, SERP2, SET, SETD2, SETMAR, SF1, SF3A1, SF3A2, SF3A3, SF3B1, SF3B2, SF3B3, SF3B5, SF3B6, SFI1, SFSWAP, SGSM1, SGTB, SHANK3, SIDT1, SIN3A, SKI, SKP1, SLC12A5, SLC12A9, SLC15A2, SLC16A12, SLC25A12, SLC25A30, SLC2A3, SLC30A2, SLC30A6, SLC30A9, SLC35E1, SLC38A11, SLC39A7, SLC40A1, SLC46A3, SLC4A10, SLC60A1, SLC6A2, SLC6A5, SLC9B2, SLMAP, SLU7, SMAD3, SMARCA1, SMARCA4, SMARCA5, SMARCAD1, SMARCB1, SMARCC2, SMARCD1, SMC1A, SMC3, SMC4, SMDT1, SMG6, SMYD1, SMYD5, SNAP25, SND1, SNRNP200, SNRNP70, SNRPB, SNRPC, SNRPD2, SNRPD3, SNRPF, SNTB1, SNW1, SNX2, SNX27, SNX32, SOAT1, SOD2, SORT1, SOX2, SPAG1, SPAG16, SPAG17, SPAST, SPCS1, SPCS2, SPCS3, SPEF2, SPEN, SPG7, SPMIP5, SPON1, SPTAN1, SPTBN1, SPTLC1, SRCAP, SRGAP1, SRGAP3, SRM, SRP68, SRP72, SRPK3, SRPRA, SRPRB, SRRT, SRSF1, SRSF10, SRSF4, SRSF6, SSNA1, SSR1, SSR2, SSR3, SSRP1, ST13, STIM1, STIP1, STK10, STK3, STK36, STK38L, STK4, STOM, STOML3, STRIP1, STRN, STT3A, STUM, STXBP1, STXBP2, STXBP5, SUCLA2, SUGP1, SUGT1, SUPT16H, SUPT5H, SUPT6H, SUZ12, SVIL, SYAP1, SYDE2, SYK, SYMPK, SYN2, SYNE1, SYNGR2, SYP, SYT1, SYT11, SYT14, TAF1, TAGLN3, TAOK1, TAOK2, TARDBP, TBC1D13, TBC1D30, TBC1D31, TBCA, TCHP, TCP1, TDRD9, TDRKH, TECR, TEKT1, TEKT2, TEKT3, TEKT4, TENM2, TENT4A, TENT5D, TEP1, TEX2, TEX9, TH, THOC1, THOC2, TIA1, TIGD1, TIGD6, TIMCC, TKT, TLE3, TLN1, TM2D1, TM9SF4, TMBIM1, TMED10, TMED4, TMED7, TMEM107, TMEM129, TMEM14C, TMEM184C, TMEM222, TMEM258, TMEM50B, TMPRSS2, TMPRSS9, TNFAIP8, TNIK, TOB2, TOGARAM1, TOMM20, TOMM40, TOMM70, TOP1, TOP2A, TP63, TPD52L2, TPGS1, TPI1, TPM1, TPM3, TPR, TPRG1, TPT1, TRA2A, TRA2B, TRAF2, TRAF3, TRAF4, TRAF5, TRAF6, TRAM1, TRAP1, TRAPPC11, TRHDE, TRIO, TRIP11, TRIP12, TRMT1L, TRPA1, TRPC6, TRPM2, TRPM3, TRPM7, TRPT1, TSFM, TSGA10, TSPAN11, TSPAN17, TSPAN6, TSPAN9, TSPOAP1, TSTD1, TTC38, TTLL9, TTN, TUBA1A, TUBA1C, TUBB4B, TUFM, TUSC3, TUT7, TXLNA, TXN, TXNDC11, TXNDC9, TXNRD1, TXNRD2, U2AF1, U2AF2, U2SURP, UBA1, UBA52, UBAC1, UBB, UBE2B, UBE2D2, UBE2G1, UBE2G2, UBE2I, UBE2L3, UBE2M, UBE2N, UBE2V1, UBE2Z, UBE4A, UBL5, UBR3, UBR4, UBR5, UBXN4, UCHL3, UCHL5, UFC1, UNC13B, UNC50, UNC5B, UNC80, UNG, UPF3B, UQCC1, UQCRC1, UQCRFS1, UQCRQ, USP14, USP2, USP5, USP6NL, USP7, UTP14A, VANGL1, VAPA, VBP1, VCP, VDAC1, VDAC2, VMP1, VPS13C, VPS28, VPS29, VPS35, VPS45, VPS4A, VWA3A, VWA3B, VWA5A, WAPL, WASL, WDFY3, WDR46, WDR47, WDR49, WDR70, WDR81, WDR83OS, WDR86, WNK1, WSB1, WWOX, XBP1, XIRP2, XPA, XRCC5, XRN1, XRN2, XRRA1, YBX2, YBX3, YIF1B, YIPF3, YME1L1, YPEL5, YTHDC1, YTHDF2, YWHAE, YWHAZ, ZBED8, ZC2HC1A, ZC3H12C, ZDHHC2, ZDHHC3, ZFAND5, ZFR, ZGPAT, ZMPSTE24, ZMYM2, ZMYND11, ZNF207, ZNF226, ZNF333, ZNF346, ZNF878, ZNFX1, ZNRD2, ZRANB1, ZRANB2, ZRSR2
